Paper: PMC5579198 (part 2 of 2)
Gene lists read by software from the paper's tables and supplementary files (Rummagene). Names were converted to human gene symbols, whatever the organism studied; row order is not kept.

Column: 41598_2017_10186_MOESM4_ESM.xls-Combined-Designated_Gene_Name
Caption: between total DEGs is presented as a Venn diagram in Fig. 2. Supplementary Table **S8**  Table S8
Genes (756): ABCA1, ABCC11, ABCD4, ABCF2, ABHD15, ABR, ABTB2, ACER2, ACSL1, ACTN1, ADA2, ADAM8, ADAP2, ADAR, ADD2, ADGRE1, ADGRE2, ADGRG1, ADGRG3, ADIPOR1, AGTRAP, AHCY, AKNA, ALAS1, ALB, ALMS1, ALOX5AP, AMBP, ANGPTL4, ANK1, ANKDD1B, ANKRD6, ANKS1A, ANXA2, AOAH, AP2A1, AP2A2, AP2S1, APOA1, APOA4, APOC3, AQP1, ARAP1, ARAP3, ARF4, ARG1, ARHGAP26, ARHGAP27, ARHGAP6, ARHGEF1, ARHGEF10L, ARHGEF12, ARHGEF16, ARID5A, ASPM, ATAD2, ATF3, ATF6B, ATG2A, ATG4A, ATP1A1, ATP1B1, ATP2C1, ATP5F1E, ATP5IF1, ATP6V1E1, AUP1, BATF, BATF2, BCL2L1, BCL2L14, BHLHE40, BICRA, BLOC1S5, BLTP3A, BLVRB, BNIP3L, C16orf54, C2, C3, CA2, CALD1, CAMSAP2, CAPN15, CAPN2, CAPN3, CASD1, CASP3, CASP4, CASS4, CAT, CBFA2T3, CCL2, CCL5, CCN2, CCNC, CCNDBP1, CCNI, CCR5, CCRL2, CCT5, CD101, CD14, CD163, CD163L1, CD19, CD22, CD274, CD300C, CD300LB, CD5L, CD79B, CD81, CD82, CD8A, CD93, CDA, CDC20, CDHR4, CDK11B, CDK5R1, CDKAL1, CENPW, CEP57, CFAP58, CHD3, CIITA, CKB, CKM, CLCN7, CLU, CLUH, CMAS, CMBL, CMKLR1, CMPK2, CNDP2, CNIH1, CNP, CNPY3, COASY, COL27A1, COL4A1, COL5A2, COL7A1, COLGALT1, COX7A2, CPSF1, CRAT, CREB3L3, CREG1, CRELD2, CRTC2, CRYBA4, CSAD, CSF1, CSF2RB, CSK, CSPP1, CST3, CTSB, CTSD, CTSZ, CUEDC1, CUL4B, CX3CR1, CXCL10, CXCL17, CXXC1, CYB5A, CYP4F3, DAGLA, DAPK2, DAXX, DCP1B, DDIT4, DDT, DDX54, DDX60, DENND4A, DENND4C, DENND5B, DHCR24, DHRS11, DHRS3, DHRS4, DHX34, DHX58, DIAPH1, DIMT1, DLG4, DLGAP5, DMTN, DNAH11, DNAJB14, DNPH1, DOCK2, DOCK3, DOT1L, DPCD, DPY19L3, DUSP15, DUSP2, DYNLL1, DZIP3, ECE1, EDN1, EGLN2, ELAC2, ELANE, EMID1, EMILIN2, ENC1, ENOX2, ENPP4, EPAS1, EPB41, EPHB4, EPS8, ERCC4, ESPL1, ETFB, ETV6, ETV7, EZH2, F12, F2, F5, FABP6, FAM111A, FAM167B, FASLG, FASN, FBXO31, FBXO6, FBXO7, FBXO9, FCGR3B, FCHSD2, FCN1, FCRL1, FDX2, FECH, FES, FFAR2, FGFR3, FIBP, FKBP4, FKBP8, FLOT1, FOLR1, FOXO3, FTH1, FURIN, FYCO1, GABARAPL1, GABARAPL2, GADD45B, GADD45G, GAMT, GAPDH, GARRE1, GAS7, GATA5, GATD3, GBP1, GBP2, GBP6, GCNT4, GDI1, GGH, GGT1, GKN2, GLIS2, GLS, GM2A, GMCL1, GMFB, GNAS, GNLY, GPATCH4, GPI, GPR84, GRB2, GRIPAP1, GSTK1, GSX2, GTF2F1, GTPBP2, GYS1, GZMA, H2AX, H2BC5, H3-3A, HAVCR2, HBE1, HBM, HBZ, HECTD3, HEMGN, HEPH, HIPK1, HK3, HLX, HMBS, HMGN2, HMOX1, HNRNPA2B1, HSH2D, HSP90AA1, HSP90B1, HSPA1A, HSPA5, HSPBP1, HSPD1, HSPH1, HVCN1, ICAM3, IDI1, IDO1, IER5, IFI30, IFIH1, IFIT1, IFIT2, IFIT3, IFNAR1, IFNAR2, IFRD2, IGF2R, IKBKB, IL12RB2, IL1A, IL2RB, IL4R, IMPDH1, INMT, INO80C, INO80D, INPP1, INPPL1, IPO13, IQGAP2, IQSEC1, IQSEC2, IRAG1, IRAK1, IRF1, IRF3, IRF7, ISG15, ITGA2, ITGA2B, ITGAE, ITGAM, ITGAX, ITGB3, ITGB4, ITIH1, ITIH3, ITIH4, JAK1, JAKMIP1, JCHAIN, JUP, KANSL1L, KAT8, KBTBD7, KCNAB3, KCNB1, KCNJ2, KCTD19, KDM2B, KDM8, KDR, KHNYN, KIF1A, KLF16, KLRG1, KLRK1, KPNA1, KPNA5, KRT1, KRT18, KRT20, KRT8, LAG3, LAMP1, LAP3, LCK, LDLR, LENG8, LETM1, LGALS9, LGI4, LMO2, LMTK1, LONP1, LONRF3, LRG1, LRPAP1, LSAMP, LTBP1, LTF, LUC7L3, LY96, MACO1, MAP1S, MAP2K2, MAPKBP1, MARCKS, MBOAT7, MCM2, MCM3, MDC1, MDM2, MEF2A, MICALL2, MIF, MIIP, MKRN1, MMP25, MMP8, MMP9, MPO, MRPS34, MS4A1, MSRB1, MYBBP1A, MYBL2, MYH1, MYH9, MYL1, MYL9, NAAA, NACC1, NAT9, NBEAL2, NCF1, NCF2, NCOA4, NELFB, NEURL4, NF1, NFE2, NFKBIA, NFKBIE, NHSL2, NKG7, NLRC5, NME3, NNT, NOD1, NOP53, NOS2, NR1H2, NTAN1, NUCB1, NUDC, NUDT21, NUDT4, OAS1, OAS2, OAZ1, OBSCN, ODAD1, OPTN, OSBPL8, OTUB1, P2RY11, PADI4, PARP3, PCNX3, PCTP, PCYOX1L, PDCD1LG2, PDE4B, PDE8B, PDIA4, PDIA6, PDZD2, PEAK1, PECAM1, PFKL, PGM2L1, PHF11, PHF23, PHF6, PHOSPHO1, PIH1D1, PIM1, PIM3, PKN1, PLA2G6, PLAUR, PLCB2, PLEKHM1, PLEKHO1, PLIN3, PLIN5, PLK2, PLOD1, PLXNB3, PMAIP1, PNKP, PNPLA2, POGZ, POLR3C, POR, PPARD, PPIC, PPP1CB, PPP1R15A, PPP1R3B, PPP6C, PPP6R2, PRDX2, PRF1, PRPF19, PRSS16, PSMB6, PTH1R, PTPA, PTPN13, PTPRE, PYGM, PYY, QSER1, R3HDM4, RAB11B, RAB3IL1, RABL6, RAD21, RAG2, RALB, RALGDS, RAPGEF5, RASGEF1A, RB1, RBCK1, RBM38, RBP4, RECQL4, REEP1, RGCC, RGS1, RGS16, RGS18, RHBDF2, RHOU, RIGI, RIN3, RIPK3, RIPK4, RMND5A, RNASEL, RNF10, RNF181, RNF44, ROGDI, RPL10, RPL11, RPL18A, RPL3, RPL35, RPL6, RPL8, RPLP2, RPN2, RPS10, RPS15, RPS5, RPS6KA1, RPSA, RPUSD1, RRBP1, RSAD2, RTF1, RUNX3, RXRB, S100A8, S100A9, S1PR5, SAMD3, SART1, SAV1, SBF1, SCAF1, SCARB2, SCPEP1, SDF4, SELP, SEMA4D, SEMA6D, SERPINA1, SERPINA3, SERPINB1, SERPINB9, SERPINE1, SERPING1, SERPINH1, SESN3, SET, SGO1, SH3BP2, SH3TC1, SHPRH, SIGLEC1, SIPA1, SIRT2, SKIC2, SLC11A1, SLC14A1, SLC22A15, SLC22A23, SLC23A1, SLC25A14, SLC25A21, SLC25A22, SLC25A25, SLC25A28, SLC25A37, SLC25A39, SLC29A1, SLC2A3, SLC30A6, SLC39A7, SLC45A3, SLC4A1, SLC6A4, SLC71A2, SLPI, SMAD4, SMARCC2, SMC1A, SMOX, SNAPC2, SNCG, SNRPD2, SOCS3, SOX6, SPI1, SPINK4, SPIRE2, SPRYD3, SPTB, SQOR, SRC, SREBF1, STAT2, STX3, STX4, STXBP1, STXBP2, SULT1A1, SULT1E1, SYT3, SYTL2, SZT2, TACC3, TAF1C, TALDO1, TAX1BP1, TBKBP1, TBX21, TCN1, TCOF1, TELO2, TENT5A, TFE3, TFRC, TGFBI, TGM1, TGM3, THBD, TIMP2, TIMP3, TINAGL1, TKT, TLK1, TLR2, TLR4, TMED2, TMEM106A, TMEM106B, TMEM109, TMEM236, TMEM86B, TMOD1, TMSB15A, TNF, TNFRSF1A, TNIP1, TNNC2, TNNI1, TNS3, TPM1, TPM4, TPT1, TRAF2, TRAFD1, TREM1, TREX2, TRIM10, TRIM21, TRIM25, TRIM6, TRIM68, TRPM2, TRPM6, TSC22D4, TTYH3, TUBA1A, TUBB1, TYK2, UBA52, UBB, UBE2B, UBE2L6, UCP2, UHRF1, UNC93B1, UROD, UROS, USF1, USP11, USP18, USP19, USP20, USP24, USP35, USP36, UTP11, UXS1, VARS1, VAT1, VDR, VNN1, VNN2, VSIG4, VWF, WSCD1, XAF1, XBP1, XKR8, XPO7, YOD1, ZAP70, ZBP1, ZBTB32, ZDHHC18, ZER1, ZFP36L2, ZNF385A, ZNF692, ZYX

Column: 41598_2017_10186_MOESM4_ESM.xls-Overlapping_Genes-Human_Gene_Name
Caption: between total DEGs is presented as a Venn diagram in Fig. 2. Supplementary Table **S8**  Table S8
Genes (45): ABHD15, ACSL5, ATG2A, BATF2, CAPN3, CDK11B, CNDP2, CXCL10, DAXX, DDX60L, DHX58, FCN2, FES, FLOT1, GADD45B, GAMT, GZMA, HLX, IL4R, IZUMO1R, KRT18, LAP3, LETM1, LGALS9C, MX2, MYL9, NACC1, NFKBIA, NOS2, NR1H2, PADI4, PRF1, ROGDI, RRBP1, SART1, SERPING1, SESN3, SGO1, SPTB, TACC3, TF, TOP2A, UHRF2, UNC93B1, XKR8

Column: 41598_2017_10186_MOESM4_ESM.xls-Overlapping_Genes-Genome_Annotation
Caption: between total DEGs is presented as a Venn diagram in Fig. 2. Supplementary Table **S8**  Table S8
Genes (43): ACSL1, ADGRG1, ATG2A, CAPN3, CCL5, CD274, CMBL, CNDP2, CTSB, CXCL10, DDIT4, DHX58, FCN1, FLOT1, FOLR1, GLIS2, GPR84, GZMA, IL4R, LAMP1, LDLR, LETM1, LGALS9, LRPAP1, LTF, MAP2K2, MYBL2, MYL9, NFKBIA, NKG7, NOS2, PLIN3, RSAD2, S100A8, S100A9, SERPING1, SIGLEC1, SLC11A1, SPINK4, TLR2, TNIP1, VWF, ZBP1

Column: 41598_2017_10186_MOESM3_ESM.xls-GRG-ED-Unnamed_4
Caption: The DEGs for GRG pigs are listed in Supplementary Table **S6**  Table S6
Genes (205): ABCA1, ABHD15, ABTB2, ACSL5, ADGRE1, AKNA, ALB, ALOX5AP, ANKRD6, ANKS1A, APOA4, APOC3, ARF4, ARG1, ARHGAP26, ARHGEF12, ATG2A, ATP1A1, ATP5IF1, ATP6V1E2, BATF, BATF2, BHLHE40, BLVRB, BNIP3L, CA2, CAPN3, CBFA2T3, CCL13, CCNI, CD14, CD19, CD5L, CD93, CDK11B, CFAP58, CMAS, CNDP2, CNP, COL4A5, CRAT, CREG1, CRELD2, CSAD, CXCL10, CYB5A, DAXX, DDX60L, DHRS4L2, DHX58, DMTN, DNAH11, DOCK3, EPS8, EPX, ESPL1, ETFB, EZH1, F2, FAM167B, FBXO7, FBXO9, FCN2, FECH, FES, FKBP5, FLOT1, FTMT, FYCO1, GABARAPL2, GADD45B, GADD45G, GAMT, GARRE1, GATA4, GKN2, GM2A, GNLY, GPATCH4, GPI, GTPBP2, GZMA, H3-3A, HAVCR2, HBB, HBM, HLX, HMBS, HSPA5, HSPD1, IFIT1B, IL2RB, IL4R, ITGA2B, ITGB3, ITIH1, ITIH3, ITIH4, IZUMO1R, JAKMIP1, KCTD19, KPNA5, KRT18, KRT20, KRT8, LAG3, LAP3, LETM1, LGALS9C, LGI4, LMTK1, LUC7L3, MCM2, MCM3, MICALL2, MKRN3, MMP8, MS4A1, MX2, MYL9, NACC1, NFKBIA, NOS2, NR1H2, NUDC, OAZ1, OPTN, PADI4, PCTP, PDIA4, PDIA6, PEAK1, PECAM1, PFKM, PGM2L1, PLEKHO1, PLK2, PLXNB3, PPIC, PPP1R15A, PRDX2, PRF1, PRPF19, PRXL2A, PTPA, PYY, R3HDM4, RANBP17, RAPGEF5, RASGEF1A, RBP4, RGS1, RGS18, RHOU, RIPK4, RMND5A, RNF10, ROGDI, RPL6, RPS6KA3, RRBP1, SAA1, SART1, SAV1, SCARB2, SCPEP1, SDF4, SELP, SERPINA1, SERPINA3, SERPINB1, SERPING1, SET, SGO1, SH3TC1, SKIC2, SLC23A1, SLC39A7, SLC6A4, SLPI, SMAD4, SNCG, SPIRE2, SPRYD3, SPTB, STX3, SYT3, TACC3, TAX1BP1, TBX21, TF, TMED2, TMEM86B, TMOD1, TOP2A, TUBB1, UBA52, UHRF2, UNC93B1, UROD, USP24, UXS1, VAT1, XKR8, YOD1

Column: 41598_2017_10186_MOESM3_ESM.xls-GRG-ED-Unnamed_6
Caption: The DEGs for GRG pigs are listed in Supplementary Table **S6**  Table S6
Genes (336): ABCA1, ABHD15, ABTB2, ACER2, ACSL1, ADGRE1, ADGRG1, ADIPOR1, ALB, ALMS1, ALOX5AP, AMBP, ANKRD6, ANKS1A, ANXA2, AOAH, APOA1, APOA4, APOC3, AQP1, ARF4, ARG1, ARHGAP26, ARHGAP6, ARHGEF12, ATG2A, ATG4A, ATP1A1, ATP5F1E, ATP5IF1, ATP6V1E1, BATF, BATF2, BCL2L1, BHLHE40, BLOC1S5, BLVRB, BNIP3L, CA2, CALD1, CAPN2, CAPN3, CASP3, CAT, CBFA2T3, CCL2, CCL5, CCNDBP1, CCNI, CCR5, CCT5, CD14, CD163, CD163L1, CD19, CD274, CD5L, CD79B, CD8A, CD93, CDC20, CKB, CLU, CLUH, CMAS, CMBL, CMPK2, CNDP2, CNP, COL27A1, COL4A1, CRAT, CREG1, CRELD2, CSAD, CSPP1, CTSB, CTSD, CXCL10, CYB5A, DAXX, DDIT4, DDX60, DHRS11, DHRS4, DHX58, DMTN, DNAH11, DOCK3, DUSP15, DYNLL1, ECE1, ENC1, EPB41, ESPL1, ETFB, EZH2, F12, F2, F5, FAM111A, FAM167B, FBXO7, FBXO9, FCN1, FCRL1, FECH, FES, FKBP4, FLOT1, FOLR1, FOXO3, FTH1, FYCO1, GABARAPL2, GADD45B, GADD45G, GAMT, GARRE1, GAS7, GATA5, GBP6, GCNT4, GKN2, GLIS2, GM2A, GNAS, GPATCH4, GPI, GPR84, GYS1, GZMA, H2BC5, H3-3A, HAVCR2, HBE1, HBM, HEMGN, HEPH, HIPK1, HLX, HMBS, HMGN2, HMOX1, HSP90AA1, HSP90B1, HSPA1A, HSPA5, HSPD1, HSPH1, HVCN1, IDO1, IER5, IFIH1, IFIT1, IGF2R, IL4R, INO80C, IRAG1, ISG15, ITGA2, ITGA2B, ITGB3, ITIH1, ITIH3, ITIH4, JAKMIP1, JCHAIN, KANSL1L, KCTD19, KDR, KPNA1, KRT18, KRT20, KRT8, LAG3, LAMP1, LCK, LDLR, LETM1, LGALS9, LGI4, LMTK1, LRPAP1, LTF, LUC7L3, MACO1, MAP2K2, MCM2, MCM3, MICALL2, MKRN1, MMP8, MPO, MS4A1, MYBL2, MYL9, NACC1, NCOA4, NFKBIA, NKG7, NOS2, NR1H2, NTAN1, NUCB1, NUDC, NUDT4, OAZ1, OPTN, PADI4, PARP3, PDE8B, PDIA4, PDIA6, PEAK1, PECAM1, PFKL, PGM2L1, PLEKHO1, PLIN3, PLK2, PLXNB3, PPP1R15A, PRDX2, PRF1, PRPF19, PTPA, PYY, R3HDM4, RAPGEF5, RASGEF1A, RBP4, RECQL4, REEP1, RGCC, RGS1, RGS18, RHOU, RIPK4, RMND5A, RNF10, ROGDI, RPL6, RPN2, RPS10, RPS6KA1, RRBP1, RSAD2, RTF1, RUNX3, S100A8, S100A9, SART1, SAV1, SCARB2, SCPEP1, SDF4, SELP, SEMA4D, SERPINA1, SERPINB1, SERPINB9, SERPINE1, SERPING1, SERPINH1, SESN3, SET, SGO1, SIGLEC1, SKIC2, SLC11A1, SLC22A23, SLC23A1, SLC25A14, SLC25A21, SLC25A37, SLC25A39, SLC2A3, SLC39A7, SLC4A1, SLC6A4, SMAD4, SMC1A, SMOX, SNCG, SOX6, SPINK4, SPIRE2, SPRYD3, SPTB, SQOR, STX3, SYT3, TACC3, TAX1BP1, TBX21, TCN1, TENT5A, TFRC, TGFBI, TGM1, TGM3, TIMP3, TLR2, TMED2, TMEM236, TMEM86B, TMOD1, TMSB15A, TNF, TNIP1, TPM1, TPM4, TPT1, TRAF2, TRIM25, TRPM6, TUBB1, UBA52, UBB, UCP2, UHRF1, UROD, UROS, USP24, UXS1, VAT1, VNN1, VSIG4, VWF, XAF1, XKR8, XPO7, YOD1, ZAP70, ZBP1

Column: 41598_2017_10186_MOESM3_ESM.xls-OURT-D3-Unnamed_4
Caption: The DEGs for GRG pigs are listed in Supplementary Table **S6**  Table S6
Genes (28): ANKDD1B, CCT6A, CLCN7, COX7A2, CST1, CUEDC1, CX3CR1, CXCL10, DAGLA, DDX60L, GNLY, GZMA, IPO13, KDM2B, KDM6B, KIF1A, KLRK1, KPNA5, MDM2, POGZ, PRKDC, PYGB, RP9, SAMD3, SPTB, TLK1, WDR17, XKR8

Column: 41598_2017_10186_MOESM3_ESM.xls-OURT-D3-Unnamed_5
Caption: The DEGs for GRG pigs are listed in Supplementary Table **S6**  Table S6
Genes (17): ADA2, ADGRG1, ATP1B1, CCL5, CKM, COX7A2, CST3, CUEDC1, CXCL10, GLIS2, GZMA, JAK1, KCNB1, KLRK1, MYL1, NKG7, SULT1E1

Column: 41598_2017_10186_MOESM3_ESM.xls-OURT-D3-Unnamed_6
Caption: The DEGs for GRG pigs are listed in Supplementary Table **S6**  Table S6
Genes (36): ADA2, ADGRG1, ANK1, ANKDD1B, ATP1B1, CCL5, CKM, COX7A2, CST3, CUEDC1, CX3CR1, CXCL10, DAGLA, DDX60, DPCD, ENOX2, FGFR3, GGT1, GLIS2, GZMA, JAK1, KCNB1, KDM2B, KIF1A, KLRK1, MDM2, MYL1, NKG7, PLA2G6, POGZ, PYGM, SAMD3, SPTB, SULT1E1, TLK1, XKR8

Column: 41598_2017_10186_MOESM3_ESM.xls-OURT-D7-Unnamed_4
Caption: The DEGs for GRG pigs are listed in Supplementary Table **S6**  Table S6
Genes (87): ABHD15, ASPM, BATF2, CA2, CAPN3, CCN2, CCRL2, CD101, CD14, CD82, CENPE, CNDP2, COL7A1, CREB3L3, CSF2RB, CUEDC1, CX3CR1, CYP4A11, CYP4F3, DHX34, EDN1, FASLG, FCHSD2, FCN2, FFAR2, GADD45B, GGH, GLS2, GNLY, GSTK1, GSX2, GZMA, HK3, HLX, IDI1, IL12RB2, IL2RB, IPO13, IQGAP2, IZUMO1R, JAKMIP1, KBTBD6, KLRK1, KPNA5, KRT1, KRT18, LONRF3, MDM2, MIIP, MMP9, NCF1, NEB, NOS2, PADI4, PLAUR, PLOD2, PNPLA2, POGZ, PPARA, PPP1R3B, PRF1, PRSS16, PTH1R, RAG2, RBM38, ROGDI, SAMD3, SEMA6D, SERPING1, SESN3, SH3TC1, SHPRH, SLC25A28, SPI1, SPTB, SYTL2, TBX21, TF, TINAGL1, TOP2A, TREM1, UHRF2, UNC93B1, USP35, VDR, VNN2, XKR8

Column: 41598_2017_10186_MOESM3_ESM.xls-OURT-D7-Unnamed_5
Caption: The DEGs for GRG pigs are listed in Supplementary Table **S6**  Table S6
Genes (69): ADA2, ADGRG1, CAPN3, CASS4, CCL5, CCN2, CCR5, CCRL2, CD14, CD274, CD82, CD8A, CDK1, CKM, CMBL, CNDP2, COL5A2, CUEDC1, EDN1, FABP6, FASLG, FCGR3B, FCN1, FFAR2, FOLR1, GAPDH, GLIS2, GPR84, GZMA, IFNAR1, IL12RB2, IL1A, INMT, ISG15, KCNB1, KLRK1, LSAMP, LTF, LY96, MIIP, MMP9, MYH1, MYL1, NCF1, NFE2, NKG7, NOS2, NUDT21, OAS1, PMAIP1, PNPLA2, PPARD, PTH1R, RAG2, RBM38, S100A9, SERPING1, SLC11A1, SLC71A2, SOCS3, SPI1, SULT1E1, TLR2, TLR4, TREM1, TRIM10, TRIM21, UBE2B, VDR

Column: 41598_2017_10186_MOESM3_ESM.xls-OURT-D7-Unnamed_6
Caption: The DEGs for GRG pigs are listed in Supplementary Table **S6**  Table S6
Genes (138): ABHD15, ADA2, ADAM8, ADGRD1, ADGRG1, ARPP21, ASPM, BATF2, CA2, CAPN3, CASS4, CCL23, CCL5, CCN2, CCR5, CCRL2, CD101, CD14, CD274, CD300LB, CD82, CD8A, CDK1, CENPE, CENPW, CKM, CMBL, CNDP2, COL5A2, COL7A1, CREB3L3, CSF2RB, CUEDC1, CX3CR1, DHRS3, DHX34, DUSP2, EDN1, ELANE, ENOX2, ETV6, FABP6, FASLG, FCGR3B, FCHSD2, FCN1, FFAR2, FOLR1, GADD45B, GAPDH, GGH, GLIS2, GLS, GPR84, GSTK1, GSX2, GZMA, HK3, HLX, IFNAR1, IFRD2, IL12RB2, IL1A, INMT, IQGAP2, ISG15, JAKMIP1, KBTBD7, KCNB1, KLRG1, KLRK1, KRT1, KRT18, LONRF3, LRG1, LSAMP, LTF, LY96, MARCKS, MDM2, MIIP, MMP9, MYH1, MYL1, NCF1, NFE2, NHSL2, NKG7, NOS2, NUDT21, OAS1, PADI4, PDZD2, PLA2G6, PLAUR, PLCB2, PLOD1, PMAIP1, PNPLA2, POGZ, PPARD, PPP1R3B, PRF1, PRSS16, PTH1R, RAG2, RALB, RBM38, ROGDI, RTF1, S100A9, SAMD3, SEMA6D, SERPING1, SHPRH, SLC11A1, SLC25A28, SLC2A3, SLC71A2, SOCS3, SPI1, SPTB, SULT1E1, SYTL2, TBX21, TGM1, TINAGL1, TLR2, TLR4, TREM1, TRIM10, TRIM21, UBE2B, UHRF1, VDR, VNN2, WSCD1, XKR8

Column: 41598_2017_10186_MOESM3_ESM.xls-OURT-D14-Unnamed_4
Caption: The DEGs for GRG pigs are listed in Supplementary Table **S6**  Table S6
Genes (28): ABCC5, ABCD4, ABHD15, CAMSAP2, CCN2, CX3CR1, CXCL10, EDN1, EPHB4, FASLG, GAMT, GGH, GLS2, GNLY, GZMA, IPO13, KLRK1, KPNA5, MDM2, NF1, NOS2, PTH1R, PTPN13, S1PR5, SAMD3, SGO1, TBX21, TNNC2

Column: 41598_2017_10186_MOESM3_ESM.xls-OURT-D14-Unnamed_5
Caption: The DEGs for GRG pigs are listed in Supplementary Table **S6**  Table S6
Genes (19): ADGRG1, CCL5, CCN2, CXCL10, DAPK2, EDN1, FASLG, GBP2, GLIS2, GZMA, KCNB1, KLRK1, NKG7, NOS2, PTH1R, S100A8, S1PR5, SULT1E1, TNNC2

Column: 41598_2017_10186_MOESM3_ESM.xls-OURT-D14-Unnamed_6
Caption: The DEGs for GRG pigs are listed in Supplementary Table **S6**  Table S6
Genes (40): ABCC11, ABHD15, ADGRG1, ARHGAP6, BICRA, CAMSAP2, CCL5, CCN2, CX3CR1, CXCL10, DAPK2, DENND5B, EDN1, EPHB4, FASLG, GAMT, GBP2, GGH, GLIS2, GLS, GZMA, KCNB1, KLRK1, MDM2, NF1, NHSL2, NKG7, NOS2, PLA2G6, PTH1R, PTPN13, RTF1, S100A8, S1PR5, SAMD3, SGO1, SULT1E1, TBX21, TGM3, TNNC2

Column: 41598_2017_10186_MOESM3_ESM.xls-OURT-D28-Unnamed_4
Caption: The DEGs for GRG pigs are listed in Supplementary Table **S6**  Table S6
Genes (222): ABCD4, ABCF2, ACSL5, ADAP2, AHCY, ANGPTL4, AP2A1, ARAP3, ARHGEF16, ARID5A, ARRB2, ASPM, ATAD2, ATF3, ATG2A, ATP2C2, AUP1, BATF2, BCL2L14, BLTP3A, C16orf54, C2, CAPN3, CASD1, CASP4, CCNC, CCRL2, CD101, CD82, CDA, CDHR4, CDK11B, CDKAL1, CEP57, CHD3, CLCN7, CMKLR1, CNDP2, CNPY4, COASY, COLGALT2, CSF2RB, CTSZ, CUEDC1, CX3CR1, CXCL10, CXXC1, CYP4F3, DAXX, DCP1B, DDT, DDX54, DENND4A, DHCR24, DHX34, DHX58, DIAPH1, DLGAP5, DNAJB14, DNPH1, DOT1L, DPY19L3, DZIP3, EDN1, EGLN2, EMID1, EPAS1, FASN, FCHSD2, FCN2, FES, FFAR2, FLOT1, FURIN, GADD45B, GATD3, GDI1, GMCL1, GRB2, GTF2F1, HK3, HLX, HSPBP1, IDI1, IFI30, IFIT2, IKBKB, IL4R, IRAK1, IRF1, IRF7, ITGAE, ITGAM, ITGB4, IZUMO1R, JUP, KAT8, KCNAB3, KDM8, KHNYN, KLF16, KLRK1, LAP3, LETM1, LGALS9C, LMO2, LONP1, MAPKBP1, MBOAT7, MIIP, MMP9, MRPS34, MX2, MYBBP1A, MYH11, MYL9, NAAA, NACC1, NBEAL2, NCF1, NCOR2, NELFB, NEURL4, NFKBIA, NFKBIE, NME3, NNT, NOP53, NR1H2, OAS2, OSBPL8, OTUB1, PADI4, PCNX3, PHF11, PHF23, PIH1D1, PKN1, PLEKHM1, PLIN5, PLOD2, PNKP, POLR3C, PPARA, PPP1CB, PPP1R3B, PPP6C, QSER1, RAB11B, RABL6, RAD21, RAVER1, RB1, RBM38, RGS16, RIN3, RINL, RNF44, ROGDI, RPL11, RPL8, RPS5, RPUSD1, RRBP1, RXRB, SAMD3, SART1, SBF1, SCAF1, SERPINB1, SERPING1, SESN3, SGO1, SH3BP2, SHPRH, SIPA1, SLC22A15, SLC25A18, SLC25A28, SLC30A6, SLC45A3, SMARCC2, SNAPC2, SPI1, SPTB, STAT2, STX4, STXBP2, SZT2, TACC3, TALDO1, TELO2, TF, TFE3, THBD, TIMP2, TINAGL1, TKT, TMEM109, TNNI1, TRAFD1, TREM1, TRPM2, TSC22D4, TUBA3C, TYK2, UNC93B1, USF1, USP11, USP18, USP19, USP20, USP35, USP42, UTP11, VDR, ZBTB32, ZER1, ZFP36L2, ZNF385A, ZNF692, ZYX

Column: 41598_2017_10186_MOESM3_ESM.xls-OURT-D28-Unnamed_5
Caption: The DEGs for GRG pigs are listed in Supplementary Table **S6**  Table S6
Genes (179): ABR, ACSL1, ACTN1, ADA2, ADAP2, ADGRG1, AHCY, ALAS1, ANGPTL4, AP2S1, ATF6B, ATG2A, C2, C3, CAPN3, CASS4, CCNC, CCRL2, CD274, CD300C, CD81, CD82, CDA, CDK5R1, CMKLR1, CNDP2, CNIH1, CNPY3, COASY, CSF1, CSK, CTSB, CTSZ, CUEDC1, CXCL10, DDIT4, DDT, DHCR24, DHX58, DIAPH1, DIMT1, EDN1, ELAC2, EPAS1, FASN, FBXO6, FCGR3B, FCN1, FFAR2, FIBP, FLOT1, FOLR1, GABARAPL1, GBP1, GBP2, GGT1, GMFB, GPR84, GRB2, HSH2D, ICAM3, IFI30, IFIT3, IFNAR2, IKBKB, IL4R, INMT, INPP1, INPPL1, IRF1, IRF3, IRF7, ISG15, JAK1, JUP, KAT8, KCNJ2, KLF16, KLRK1, LAMP1, LDLR, LETM1, LGALS9, LONP1, LRPAP1, LTF, MAP1S, MAP2K2, MDC1, MEF2A, MIF, MIIP, MMP9, MRPS34, MSRB1, MYBL2, MYL9, NAT9, NCF1, NCF2, NFE2, NFKBIA, NLRC5, NME3, NOD1, NUDT21, OAS1, OAS2, OTUB1, P2RY11, PDCD1LG2, PDE4B, PHF11, PHF23, PHF6, PIH1D1, PLIN3, PLIN5, PMAIP1, POR, PPARD, PPP1CB, PPP6C, PPP6R2, PSMB6, RAB11B, RB1, RBM38, RGS16, RIGI, RNASEL, RNF181, RPL10, RPL11, RPL3, RPL35, RPLP2, RPS15, RPSA, RSAD2, RXRB, S100A9, SBF1, SERPING1, SIGLEC1, SIRT2, SLC11A1, SLC25A25, SLC30A6, SLC71A2, SNRPD2, SOCS3, SPI1, SPINK4, SREBF1, STAT2, SULT1A1, TALDO1, THBD, TIMP2, TKT, TMEM106A, TNFRSF1A, TNIP1, TNNI1, TREM1, TRIM21, TYK2, UBE2L6, USF1, USP18, USP19, UTP11, VARS1, VDR, VWF, XBP1, ZBP1, ZER1

Column: 41598_2017_10186_MOESM3_ESM.xls-OURT-D28-Unnamed_6
Caption: The DEGs for GRG pigs are listed in Supplementary Table **S6**  Table S6
Genes (379): ABCF2, ABR, ACSL1, ACTN1, ADA2, ADAM8, ADAP2, ADAR, ADD2, ADGRE2, ADGRG1, ADGRG3, AGTRAP, AHCY, ALAS1, ANGPTL4, AP2A1, AP2A2, AP2S1, ARAP1, ARAP3, ARHGAP27, ARHGAP6, ARHGEF1, ARHGEF10L, ARHGEF16, ARID5A, ASPM, ATAD2, ATF3, ATF6B, ATG2A, ATP2C1, AUP1, BATF2, BCL2L14, BLTP3A, C16orf54, C2, C3, CALD1, CAPN15, CAPN3, CASD1, CASS4, CCNC, CCRL2, CD101, CD22, CD274, CD300C, CD300LB, CD81, CD82, CDA, CDHR4, CDK5R1, CDKAL1, CENPW, CHD3, CIITA, CMKLR1, CMPK2, CNDP2, CNIH1, CNPY3, COASY, COLGALT1, CPSF1, CRTC2, CRYBA4, CSF1, CSF2RB, CSK, CTSB, CTSZ, CUEDC1, CUL4B, CX3CR1, CXCL10, CXCL17, CXXC1, DAXX, DCP1B, DDIT4, DDT, DDX54, DENND4A, DENND4C, DHCR24, DHX34, DHX58, DIAPH1, DIMT1, DLG4, DLGAP5, DNAJB14, DNPH1, DOCK2, DOT1L, DPY19L3, DUSP15, DUSP2, DZIP3, EDN1, EGLN2, ELAC2, ELANE, EMID1, EMILIN2, ENOX2, ENPP4, EPAS1, ERCC4, ETV6, ETV7, FASN, FBXO31, FBXO6, FCGR3B, FCHSD2, FCN1, FDX2, FES, FFAR2, FIBP, FKBP8, FLOT1, FOLR1, FURIN, GABARAPL1, GADD45B, GAS7, GBP1, GBP2, GDI1, GGT1, GMFB, GPR84, GRB2, GRIPAP1, GTF2F1, H2AX, HBZ, HECTD3, HK3, HLX, HNRNPA2B1, HSH2D, HSPBP1, ICAM3, IFI30, IFIT2, IFIT3, IFNAR2, IKBKB, IL4R, IMPDH1, INMT, INO80D, INPP1, INPPL1, IQSEC1, IQSEC2, IRAK1, IRF1, IRF3, IRF7, ISG15, ITGAE, ITGAM, ITGAX, ITGB4, JAK1, JUP, KAT8, KCNJ2, KDM8, KHNYN, KLF16, KLRK1, LAMP1, LDLR, LENG8, LETM1, LGALS9, LMO2, LONP1, LRG1, LRPAP1, LTBP1, LTF, MAP1S, MAP2K2, MBOAT7, MDC1, MEF2A, MIF, MIIP, MMP25, MMP9, MRPS34, MSRB1, MYBBP1A, MYBL2, MYH9, MYL9, NAAA, NACC1, NAT9, NCF1, NCF2, NELFB, NFE2, NFKBIA, NFKBIE, NHSL2, NLRC5, NME3, NNT, NOD1, NOP53, NR1H2, NUDT21, OAS1, OAS2, OBSCN, ODAD1, OTUB1, P2RY11, PADI4, PARP3, PCNX3, PCYOX1L, PDCD1LG2, PDE4B, PHF11, PHF23, PHF6, PHOSPHO1, PIH1D1, PIM1, PIM3, PLCB2, PLEKHM1, PLIN3, PLIN5, PLOD1, PMAIP1, PNKP, POLR3C, POR, PPARD, PPP1CB, PPP1R3B, PPP6C, PPP6R2, PSMB6, PTPRE, QSER1, RAB11B, RAB3IL1, RABL6, RAD21, RALGDS, RB1, RBCK1, RBM38, RGS16, RHBDF2, RIGI, RIPK3, RNASEL, RNF181, RNF44, ROGDI, RPL10, RPL11, RPL18A, RPL3, RPL35, RPL8, RPLP2, RPS15, RPS5, RPSA, RPUSD1, RRBP1, RSAD2, RXRB, S100A9, SAMD3, SART1, SBF1, SCAF1, SERPINB1, SERPING1, SGO1, SH3BP2, SHPRH, SIGLEC1, SIRT2, SLC11A1, SLC14A1, SLC22A15, SLC25A22, SLC25A25, SLC25A28, SLC29A1, SLC2A3, SLC30A6, SLC45A3, SLC71A2, SNAPC2, SNRPD2, SOCS3, SPI1, SPINK4, SPTB, SRC, SREBF1, STAT2, STX4, STXBP1, STXBP2, SULT1A1, SZT2, TACC3, TAF1C, TALDO1, TBKBP1, TCOF1, TELO2, TFE3, TGM1, TGM3, THBD, TIMP2, TINAGL1, TKT, TMEM106A, TMEM106B, TMEM109, TMSB15A, TNFRSF1A, TNIP1, TNNI1, TNS3, TRAFD1, TREM1, TREX2, TRIM21, TRIM25, TRIM6, TRIM68, TRPM2, TTYH3, TUBA1A, TYK2, UBE2L6, USF1, USP11, USP18, USP19, USP20, USP36, UTP11, VARS1, VDR, VWF, XAF1, XBP1, ZBP1, ZBTB32, ZDHHC18, ZER1, ZFP36L2, ZNF385A, ZNF692
